Paper: PMC6090141 (part 2 of 2)
Source: Rummagene, which extracts columns of genes from supplementary tables. Genes are given as human symbols even where the study used another organism, and not in the table's order.

Column: Table_7.xls-UC_nonresp_after_vs_before-hgnc_symbol
Caption: which has previously been shown to be essential for T cell-mediated colitis (39) (Table **S7**)  UC Non-Remitter Genes before and after VDZ  Click here for additional data file
Genes (596): ABCA10, ABCA12, ABCA5, ABCA8, ABCC6, ABCG2, ABCG5, ABI3BP, ACAN, ACE2, ACHE, ACSM3, ACTA1, ACTR3C, ADAM12, ADAMTS12, ADAMTS2, ADAMTS5, ADAMTSL5, ADGRF1, ADGRF5, ADGRL4, ADGRV1, ADRA2C, AIRE, AKR1B10, AKR1C1, AKR1C2, ALDH1A3, ALDH1L1, ALDH5A1, ALDOB, AMER3, ANGPTL4, ANKRD37, ANKRD45, ANKRD65, ANO1, ANXA1, APCDD1L, APLNR, APOBEC1, APOBR, AQP1, AQP5, ARHGAP28, ARHGAP29, ART3, ARX, ASPN, ATF3, ATP13A4, AVIL, B3GNT7, B4GALT1, BBC3, BBS1, BCL2L10, BDKRB2, BGN, BIRC3, BMP3, BMP4, BST1, C4BPA, C8G, CACNA1D, CACNA2D2, CALCRL, CAPG, CAPS2, CASR, CAV1, CAV2, CAVIN1, CBLN2, CBR1, CCDC17, CCDC180, CCDC196, CCDC74B, CCL18, CCL20, CCL26, CCN4, CCN6, CD109, CD207, CD248, CD34, CD44, CD55, CD59, CD93, CDC20, CDH13, CDH22, CDH3, CDH5, CDHR1, CDHR2, CDK3, CDNF, CDRT4, CEACAM3, CEACAM5, CEACAM6, CEL, CELF3, CERCAM, CFAP161, CFAP410, CFHR1, CFI, CHGA, CHGB, CHI3L1, CHI3L2, CHN1, CHRDL2, CIDEC, CILP, CKM, CLDN1, CLDN11, CLDN18, CLDN2, CLDN8, CLEC4E, CNNM2, CNTFR, COL11A1, COL12A1, COL14A1, COL15A1, COL17A1, COL1A1, COL1A2, COL21A1, COL3A1, COL4A2, COL4A5, COL5A1, COL5A2, COL6A1, COL6A2, COL6A3, COL6A5, COL8A1, COMP, COX7A1, COXFA4L2, CPA6, CPS1, CPXM1, CRABP2, CRIP1, CRIP2, CRYBA2, CSAD, CSF3, CSRP2, CST6, CTHRC1, CTSE, CTSK, CXCL10, CXCL11, CXCL14, CXCL9, CYP1B1, CYP24A1, CYTL1, DACT2, DCC, DCN, DEFB4A, DHRS9, DLC1, DLL1, DMRT2, DNAH3, DNER, DPEP1, DSG3, DUOX2, DUOXA2, DUSP1, DUSP6, EBF3, ECM1, ECRG4, ECSCR, EDAR, EFNA1, EGFLAM, EGR1, EHD2, EIF4A1, ELN, EMCN, EML1, EMX1, EPHB1, EPN3, ERICH5, ERRFI1, EYS, F2RL2, F3, FABP6, FAM184B, FAM3B, FAP, FAT3, FBLL1, FBLN2, FBN1, FEV, FGF10, FKBP10, FN1, FOS, FOSB, FOSL1, FOXN1, FREM2, FYB2, FZD10, GABRA2, GAL3ST1, GALNT6, GAS6, GCNT2, GDF6, GFPT2, GGT1, GGT7, GJA1, GJA4, GJC1, GKAP1, GNG11, GNG13, GPR135, GPR143, GPR15, GPR15LG, GPR37L1, GPRC5A, GPX8, GRIN2D, GZMB, H2BC26, HAS3, HEG1, HNRNPU, HOPX, HOXA6, HPGD, HS3ST1, HSPG2, HTR1D, HTR4, HTRA1, HTRA3, HYPK, IER2, IGF2BP3, IGFBP6, IL13RA2, IL17REL, IL1A, IL1R2, IL23A, IL33, IL33R, INHBA, INSM1, IRX2, ISG20, ISLR, ISY1, ITGA11, ITGA5, ITGBL1, ITIH5, JAG2, JUN, JUNB, KCNIP2, KCNJ12, KDR, KIAA1549L, KIF12, KIF19, KIF1A, KLF15, KLK11, KLK12, KLK4, KLK6, KLRF1, KMT2B, KRT17, KRT7, KYNU, LAIR2, LAMB2, LCN12, LCN2, LGALS1, LHX4, LMTK3, LOX, LOXL2, LPL, LRRC10B, LRRC15, LRRC17, LRRC8E, LRRN2, LSAMP, LTBP2, LUM, LY6D, LY6K, LYZ, MADCAM1, MAP1A, MAP2K6, MAP9, MB, ME1, MEOX1, MFAP2, MFAP5, MFGE8, MGP, MMP1, MMP2, MMP3, MMP7, MMRN1, MMRN2, MNX1, MRC2, MSLN, MSX2, MT3, MTCL1, MUC17, MUC5AC, MUC5B, MYEF2, MYH7, MYH7B, MYOM2, MYRFL, NDNF, NDST3, NFE2L3, NMU, NMUR2, NPAS4, NPB, NPIPB5, NQO1, NR1D1, NR4A1, NR4A2, NRXN2, NSUN7, NTM, NTS, NUPR2, OASL, OGN, OIT3, ONECUT2, OTUB2, P3H2, PALM, PALMD, PAM, PAMR1, PAPPA, PAX4, PCDH20, PCSK1N, PDE10A, PDE6A, PDPN, PDXP, PENK, PERP, PF4V1, PHLDA1, PI3, PIEZO2, PIM1, PIR, PLA1A, PLA2G2D, PLA2G2F, PLA2G4E, PLAAT2, PLAAT3, PLAAT4, PLAC8, PLB1, PLCB1, PLIN2, PLPP1, PLSCR2, POSTN, PPARGC1A, PPFIA3, PPP1R15A, PPY, PRDX1, PRG4, PROCR, PROM2, PRPH, PRR29, PRRG3, PRSS23, PRSS35, PSCA, PSMD1, PTAFR, PTGDS, PTGIS, PTPRN, PTPRO, PYY, PZP, QTRT1, RAB23, RAMP2, RAMP3, RAPSN, RASD1, RASL11B, RBBP8NL, RBP2, RBP4, RD3, REG4, REM1, RGS5, RHOF, RHOJ, RHOV, RHPN2, RIMS2, RND1, ROBO2, RPL10L, RPP40, RRM2, S100A12, S100A3, S100A4, S100A6, SAA1, SAA2, SAMD15, SCGB3A1, SCN9A, SCNN1B, SCRG1, SDC2, SDR16C5, SEC14L2, SELE, SELP, SERPINB4, SERPINB5, SERPINB6, SERPINB7, SERPINB8, SFR1, SFRP1, SFTPA2, SFXN3, SH2D1B, SH2D6, SHISAL1, SHROOM2, SIK1, SIRPD, SLC13A2, SLC16A4, SLC22A4, SLC23A1, SLC23A3, SLC26A2, SLC26A7, SLC2A1, SLC2A11, SLC39A2, SLC39A5, SLC4A11, SLC60A1, SLC6A14, SLC6A19, SLC6A20, SLC6A6, SLC7A11, SLC7A9, SLCO1B3, SLCO2A1, SLFNL1, SNCAIP, SNCG, SNX32, SORCS2, SOX17, SOX18, SPARC, SPHK1, SPINK1, SPINK4, SPINK5, SPIRE1, SPON2, SPP1, SPTLC3, SRPX2, SST, SSTR2, ST18, ST3GAL4, ST6GAL2, ST8SIA5, STC2, STMN2, STRA6, TAC1, TCN1, TDO2, TEK, TFAP2A, TFF1, TFF2, TFPI2, TGFBI, THBD, THBS2, THY1, TIE1, TIMP3, TLX1, TM4SF1, TM4SF18, TM4SF20, TM4SF4, TM6SF2, TMEM158, TMEM63C, TMEM72, TNC, TNFAIP3, TNFRSF19, TNFRSF21, TNS4, TPSD1, TRIP13, TRPM6, TRPV1, TSLP, TSPAN18, TSPAN2, TSPAN8, TTC21B, TUBB, TUBB2A, TUBB6, UBAP1L, UCN3, UGT1A4, VAT1, VAT1L, VEGFC, VIM, VNN1, VSIG1, VWA5B2, VWF, WDR27, WFDC2, ZNF469, ZNF525, ZNF780B

Column: Table_3.xls-CD_nonresp_after_vs_before-ensembl
Caption: with matched biopsies form the same colonic segment obtained prior to VDZ induction (Table **S3**)  CD Non-Remitter Genes before and after VDZ  Click here for additional data file
Genes (724): AADAC, AARS1, ABCG5, ABHD17A, ACAN, ACAP3, ACCS, ACKR3, ACKR4, ACOT8, ADAM12, ADAMTS1, ADAMTS17, ADAMTS3, ADAP1, ADAR, ADGRL2, AGBL2, AGFG1, AIFM3, AJM1, AK1, ALDH1A2, ALS2CL, ANGPT2, ANGPTL2, ANGPTL4, ANK1, ANKDD1B, ANKRD36C, ANO7, ANO9, ANP32A, ANXA5, AOX1, AP1G2, APOA4, APOL1, APOM, AQP5, AQP8, ARCN1, ARF5, ARFGAP1, ARGLU1, ARHGAP33, ARHGAP8, ASAP3, ASCC1, ASPG, ATP13A4, ATP5IF1, ATP5MK, ATP6V0D2, ATP6V1B2, AZIN2, B3GNT7, B3GNT8, B4GALNT3, BAD, BATF, BCAT1, BCL2A1, BEST4, BGN, BHLHE40, BICDL2, BLOC1S2, BLVRA, BRICD5, BRINP3, BRME1, BST1, C18orf32, C19orf33, C19orf38, C1R, C1S, C1orf159, C2, C2CD4A, C2CD4B, C3, C4A, C4B, C4orf50, CA1, CA2, CA4, CA7, CACNB1, CALCRL, CANX, CAPN8, CAPS, CASP1, CASP4, CATSPER2, CATSPERG, CBR3, CCDC183, CCDC196, CCDC3, CCDC9B, CCL28, CCN1, CCN2, CCN4, CCND2, CCT8, CD109, CD44, CD82, CD93, CDC5L, CDH5, CDHR1, CDK10, CEACAM1, CEACAM19, CEACAM7, CEBPE, CELF3, CEMP1, CENPT, CFAP410, CFAP44, CFI, CHI3L1, CHI3L2, CHRDL2, CHST3, CIDEB, CITED4, CKB, CLBA1, CLCA4, CLCN2, CLDN1, CLDN2, CLDN23, CLDN8, CLDND2, CLEC4E, CLEC5A, CLGN, CMPK2, CMTM2, CNN3, CNNM1, CNTD1, CNTFR, COL18A1, COL23A1, COL6A3, COL6A6, COMP, COX6B2, COX7B, CP, CPD, CPPED1, CRACR2B, CREB3L2, CREBZF, CRIP1, CSF2, CSGALNACT1, CTHRC1, CTNND2, CTPS1, CTSH, CTSK, CTSO, CWH43, CXCL6, CXCR1, CXCR2, CYP1B1, CYTIP, D2HGDH, DAB1, DAO, DAPP1, DBNDD2, DCN, DCPS, DDAH2, DDIT4, DDX18, DDX21, DEFA3, DEFA5, DEFB1, DEPP1, DGAT2, DKK1, DNAI4, DNHD1, DPAGT1, DPF3, DPM3, DPYD, DSG3, DUOX2, DUS3L, ECSCR, EDNRA, EFCAB5, EHD3, EIF4A1, EIF5B, ELL3, ELOVL2, ELOVL5, EME2, ENC1, ENGASE, ENO3, EPB41L3, EPHA10, EPRS1, ERFE, ERICH4, ERLN, ERN2, ERRFI1, ETHE1, EVX1, EXD3, EXOC8, EXPH5, FADS6, FAIM2, FAM162A, FAM229A, FAM89B, FAP, FASTK, FBN1, FCGR1A, FCGR3B, FCN1, FFAR2, FFAR4, FHIP1B, FKBP5, FMO1, FNDC1, FOXC1, FOXD2, FOXP3, FPR1, FPR2, FRMD1, FSIP1, FST, FXYD3, FZD7, GAS1, GATA5, GBP1, GBP2, GFRA3, GGA1, GGT1, GGT5, GIGYF1, GIMAP4, GIMAP8, GIPC1, GIPR, GK, GLB1L, GLI1, GLI4, GLRA2, GM2A, GNRH1, GNS, GOLM1, GPAT3, GPC2, GPR135, GPR15LG, GPR37L1, GREM1, GSDME, GTF2A1, GTF2B, GTPBP3, GUCY1B1, H4C3, HAVCR1, HCAR2, HCN3, HDLBP, HES2, HES4, HIF1A, HIGD1A, HINT1, HLA-DPA1, HLA-DRA, HLA-DRB1, HNRNPM, HOXA2, HOXA3, HOXA4, HOXA6, HOXB6, HOXC10, HOXD8, HRCT1, HRH2, HSBP1L1, HSD11B1, HSD3B1, HSP90AB1, HSPA5, HTR1D, HTRA3, HYAL1, IFIT3, IGF2, IGFBP5, IGSF23, IGSF9, IL1RN, IL23A, IL31RA, IL33, IL7R, ILDR1, INHBA, INO80E, INSL5, IPO7, IQCM, IQCN, IRAK2, ITGA8, ITM2A, ITPKA, JSRP1, KAT6A, KCNG2, KCNN3, KIF12, KIF20A, KIFC2, KLF7, KLHL17, KLK15, KLK3, KLK6, KMT5C, KRABD2, KRT7, KRT80, KRTAP13-2, KYNU, L3MBTL1, LARP6, LBP, LCN12, LCP1, LDHA, LDHD, LENG8, LEPR, LGALS12, LGI4, LILRA2, LILRB4, LIN37, LIN7A, LLGL2, LMAN1, LMCD1, LMNB1, LMNTD2, LOX, LPAR4, LPL, LRFN2, LRFN4, LSM12, LSM7, LTBP2, LUM, LY6D, LYAR, LYN, LYZ, MAMDC4, MAP3K20, MAPK8IP3, MASP1, MATCAP1, MB21D2, MCEMP1, MCFD2, MED1, MEDAG, MEFV, MGAM, MGP, MIB2, MICALL2, MME, MMP10, MMP2, MMP3, MMP7, MMRN1, MMRN2, MNDA, MROH6, MROH7, MRPL13, MRPL9, MRPS28, MS4A12, MT1H, MT1M, MT3, MTG1, MTMR11, MUC17, MUC4, MUC6, MX1, MYL5, MZF1, NAA40, NALF1, NANP, NBPF3, NDP, NDUFB1, NDUFB7, NECAB3, NEDD4, NEIL1, NHERF4, NID1, NME2, NMNAT2, NNMT, NOL10, NOL4, NOLC1, NOP2, NOTUM, NOX1, NOXA1, NOXO1, NPIPB15, NPIPB4, NPIPB5, NPY4R, NR0B2, NRBP2, NRCAM, NRG4, NUCLEOLIN, NUP93, NXF3, NXPE1, NXPE4, OBSCN, OSBPL7, OSR2, OTOP2, OTX1, P4HA3, PAIP2B, PAK2, PALS2, PAM16, PARP1, PCBP1, PCSK4, PCSK7, PDE6A, PDGFRA, PDPN, PFKFB4, PGD, PHGDH, PHGR1, PHLDA1, PHLDB3, PHYKPL, PIDD1, PIGZ, PITPNA, PIWIL1, PKM, PLCD1, PLCD3, PLEKHG5, PLOD1, PLPP3, PLXNB1, PMFBP1, PMP2, PMP22, PNPLA7, POLD4, PPAT, PPIL1, PPP1R12C, PPP1R35, PPP1R3E, PROK2, PRSS1, PRSS33, PSAT1, PTPRZ1, PWWP2B, RAB40B, RAB42, RAB5IF, RAD9A, RANBP17, RASSF7, RBM24, REG1A, REG1B, REG3A, RGS2, RGS5, RHBDL2, RHOH, RHOT2, RHOV, RHPN1, RIPOR2, RNASE1, RNF207, ROR2, RPL10L, RPL17, RPL9, RSPO3, RTF2, S100A12, S100A8, S100A9, S100P, S1PR1, SAA1, SAA2, SACK1A, SAMD13, SATB2, SCGB2A1, SCN9A, SCNN1B, SDAD1, SDHAF4, SEC13, SEC24D, SEC31A, SEC31B, SELENBP1, SELENOH, SELL, SELP, SERF2, SERPINA1, SERPINB5, SERPINB8, SERPINE1, SERPING1, SF3B2, SFI1, SGK2, SGSM2, SH2B1, SH2D6, SH3GLB2, SH3PXD2B, SIM2, SIRAL2, SLAMF8, SLC10A2, SLC13A1, SLC16A10, SLC17A4, SLC1A3, SLC25A29, SLC26A2, SLC26A3, SLC28A1, SLC2A5, SLC30A10, SLC34A3, SLC35B1, SLC35G2, SLC38A5, SLC39A14, SLC43A2, SLC43A3, SLC4A4, SLC60A1, SLC6A20, SLC6A4, SLC6A6, SLC6A7, SLC7A1, SLC7A5, SLC7A7, SLC8A3, SMAP2, SMIM14, SMIM22, SMOX, SMPD2, SNAI1, SNRPB2, SOAT2, SPARCL1, SPCS2, SPG21, SPG7, SPINK1, SPINK5, SPIRE2, SPPL2B, SPSB2, SSRP1, ST6GALNAC6, ST7, STAB1, STARD10, STC1, STC2, STEAP4, STK3, STT3A, SUCNR1, SUGP2, SULT1C3, SULT2B1, SURF4, TAGAP, TCN1, TDO2, TEKTIP1, TEPSIN, TEX11, TFAP2C, THBD, THBS2, TIMM8B, TIMP1, TINCR, TM4SF1, TM4SF4, TMEM185B, TMEM237, TMEM54, TMEM89, TMOD1, TMPRSS15, TNC, TNFAIP6, TNFRSF10C, TNFRSF14, TNFRSF25, TNFSF13B, TNFSF15, TNFSF8, TNIP3, TP53I13, TRAPPC14, TREM1, TRIM31, TSC22D3, TSGA10, TTC13, TTC6, TTLL3, TTPA, UAP1L1, UBXN11, ULBP2, ULK3, UNC5D, UQCC6, VIM, VKORC1, VLDLR, VNN1, VPS37B, VSIG2, VWF, WBP1, WDR27, WDR72, WDR90, WDR97, XBP1, XIRP1, XNDC1N, XRCC5, YARS1, YJEFN3, YJU2B, ZBED2, ZBTB48, ZFYVE27, ZNF169, ZNF443, ZNF513, ZNF692, ZNF774, ZNF789, ZNF804A, ZNF846, ZNF862

Column: Table_3.xls-CD_nonresp_after_vs_before-hgnc_symbol
Caption: with matched biopsies form the same colonic segment obtained prior to VDZ induction (Table **S3**)  CD Non-Remitter Genes before and after VDZ  Click here for additional data file
Genes (742): AADAC, AARS1, AATF, ABCG5, ABHD17A, ACAN, ACAP3, ACCS, ACKR3, ACKR4, ACOT8, ADAM12, ADAMTS1, ADAMTS17, ADAMTS3, ADAP1, ADAR, ADGRL2, AGBL2, AGFG1, AIFM3, AJM1, AK1, ALDH1A2, ALS2CL, ANGPT2, ANGPTL2, ANGPTL4, ANK1, ANKDD1B, ANKRD36C, ANO7, ANO9, ANP32A, ANXA5, AOX1, AP1G2, APOA4, APOL1, APOM, AQP5, AQP8, ARCN1, ARF5, ARFGAP1, ARGLU1, ARHGAP33, ARHGAP8, ASAP3, ASCC1, ASPG, ATP13A4, ATP5IF1, ATP5MK, ATP6V0D2, ATP6V1B2, B3GNT7, B3GNT8, B4GALNT3, BAD, BATF, BCAT1, BCL2A1, BEST4, BGN, BHLHE40, BICDL2, BLOC1S2, BLVRA, BRICD5, BRINP3, BRME1, BST1, C18orf32, C19orf33, C19orf38, C1R, C1S, C1orf159, C2, C2CD4A, C2CD4B, C3, C4A, C4B, C4orf50, CA1, CA2, CA4, CA7, CACNB1, CALCRL, CANX, CAPN8, CAPS, CASP1, CASP4, CATSPER2, CATSPERG, CBR3, CCDC183, CCDC196, CCDC3, CCDC9B, CCL18, CCL28, CCN1, CCN2, CCN4, CCND2, CCT8, CD109, CD44, CD82, CD93, CDC5L, CDH5, CDHR1, CDK10, CEACAM1, CEACAM19, CEACAM7, CEBPE, CELF3, CEMP1, CENPT, CFAP206, CFAP410, CFAP44, CFI, CHI3L1, CHI3L2, CHRDL2, CHST3, CIDEB, CITED4, CKB, CLBA1, CLCA4, CLCN2, CLDN1, CLDN2, CLDN23, CLDN8, CLDND2, CLEC4E, CLEC5A, CLGN, CMPK2, CMTM2, CNN3, CNNM1, CNTD1, CNTFR, COL18A1, COL23A1, COL6A3, COL6A6, COMP, COX6B2, COX7B, CP, CPD, CPPED1, CRACR2B, CREB3L2, CREBZF, CRIP1, CSF2, CSGALNACT1, CTHRC1, CTNND2, CTPS1, CTSH, CTSK, CTSO, CWH43, CXCL6, CXCR1, CXCR2, CYP1B1, CYTIP, D2HGDH, DAB1, DAO, DAPP1, DBNDD2, DCN, DCPS, DDAH2, DDIT4, DDX18, DDX21, DEFA3, DEFA5, DEFB1, DEPP1, DGAT2, DKK1, DNAI4, DNHD1, DPAGT1, DPF3, DPM3, DPYD, DSG3, DUOX2, DUS3L, ECSCR, EDNRA, EFCAB5, EHD3, EIF4A1, EIF5B, ELL3, ELOVL2, ELOVL5, EME2, ENC1, ENGASE, ENO3, EPB41L3, EPHA10, EPOP, EPRS1, ERFE, ERICH4, ERLN, ERN2, ERRFI1, ETHE1, EVX1, EXD3, EXOC8, EXPH5, FADS6, FAIM2, FAM162A, FAM229A, FAM89B, FAP, FASTK, FBN1, FCGR1A, FCGR3B, FCN1, FFAR2, FFAR4, FHIP1B, FKBP5, FMO1, FNDC1, FOXC1, FOXD2, FOXP3, FPR1, FPR2, FRMD1, FSIP1, FST, FXYD3, FZD7, GAS1, GATA5, GBP1, GBP2, GFRA3, GGA1, GGT1, GGT5, GIGYF1, GIMAP4, GIMAP8, GIPC1, GIPR, GK, GLB1L, GLI1, GLI4, GLRA2, GM2A, GNRH1, GNS, GOLM1, GPC2, GPR135, GPR15LG, GPR37L1, GREM1, GSDME, GTF2A1, GTF2B, GTPBP3, GUCY1B1, H2AC4, H4C13, H4C3, H4C4, HAVCR1, HCAR2, HCN3, HDLBP, HES2, HES4, HIF1A, HIGD1A, HINT1, HLA-DPA1, HLA-DRA, HLA-DRB1, HNRNPM, HNRNPU, HOXA2, HOXA3, HOXA4, HOXA6, HOXB6, HOXC10, HOXD8, HRCT1, HRH2, HSBP1L1, HSD11B1, HSD3B1, HSP90AB1, HSPA5, HTR1D, HTRA3, HYAL1, IFIT3, IGF2, IGFBP5, IGL, IGSF23, IGSF9, IL1RN, IL23A, IL31RA, IL33, IL7R, ILDR1, INHBA, INO80E, INSL5, IPO7, IQCN, IRAK2, ITGA8, ITM2A, ITPKA, JSRP1, KAT6A, KCNG2, KCNN3, KIF12, KIF20A, KIFC2, KLF7, KLHL17, KLK15, KLK3, KLK6, KMT5C, KRABD2, KRT7, KRT80, KRTAP13-2, KYNU, L3MBTL1, LARP6, LBP, LCN12, LCP1, LDHA, LDHD, LENG8, LEPR, LGALS12, LGI4, LILRA2, LILRA3, LILRB4, LIN37, LIN7A, LLGL2, LMAN1, LMCD1, LMNB1, LMNTD2, LOX, LPAR4, LPL, LRFN2, LRFN4, LSM12, LSM7, LTBP2, LUM, LY6D, LYAR, LYN, LYPD8, LYZ, MAGIX, MAMDC4, MAPK8IP3, MASP1, MATCAP1, MB21D2, MCEMP1, MCFD2, MED1, MEDAG, MEFV, MGAM, MGP, MIB2, MICALL2, MME, MMP10, MMP12, MMP2, MMP3, MMP7, MMRN1, MMRN2, MNDA, MROH6, MROH7, MRPL13, MRPL9, MRPS28, MS4A12, MT-CO1, MT-CO2, MT-CO3, MT-ND6, MT1H, MT1M, MT3, MTG1, MTMR11, MUC17, MUC4, MUC6, MX1, MYL5, MYO18A, MZF1, NAA40, NALF1, NANP, NBPF3, NDP, NDUFB1, NDUFB7, NECAB3, NEDD4, NEIL1, NHERF4, NID1, NME1-NME2, NMNAT2, NNMT, NOL10, NOL4, NOLC1, NOP2, NOTUM, NOX1, NOXA1, NOXO1, NPIPB15, NPIPB3, NPIPB4, NPIPB5, NPY4R, NR0B2, NRBP2, NRCAM, NRG4, NUCLEOLIN, NUP93, NXF3, NXPE1, NXPE4, OBSCN, OSBPL7, OSR2, OTOP2, OTX1, P4HA3, PAIP2B, PAK2, PAM16, PARP1, PCBP1, PCSK4, PCSK7, PDE6A, PDGFRA, PDPN, PFKFB4, PGD, PHGDH, PHGR1, PHLDA1, PHLDB3, PHYKPL, PIDD1, PIGZ, PIK3R6, PITPNA, PIWIL1, PKM, PLCD1, PLCD3, PLEKHG5, PLOD1, PLPP3, PLXNB1, PMFBP1, PMP2, PMP22, PNPLA7, POLD4, PPAT, PPIL1, PPP1R12C, PPP1R35, PPP1R3E, PRICKLE4, PROK2, PRSS1, PRSS33, PSAT1, PTPRZ1, PWWP2B, RAB40B, RAB42, RAB5IF, RAD9A, RANBP17, RASSF7, RBM24, REG1A, REG1B, REG3A, RGS2, RGS5, RHBDL2, RHOH, RHOT2, RHOV, RHPN1, RIPOR2, RNASE1, RNF207, ROR2, RPL10L, RPL17, RPL9, RSPO3, RTF2, S100A12, S100A8, S100A9, S100P, S1PR1, SAA1, SAA2, SACK1A, SAMD13, SATB2, SCGB2A1, SCN9A, SCNN1B, SDAD1, SDHAF4, SEC13, SEC24D, SEC31A, SEC31B, SELENBP1, SELENOH, SELL, SELP, SERF2, SERPINA1, SERPINB5, SERPINB8, SERPINE1, SERPING1, SF3B2, SFI1, SGK2, SGSM2, SH2B1, SH2D6, SH3GLB2, SH3PXD2B, SIM2, SIRAL2, SLAMF8, SLC10A2, SLC13A1, SLC16A10, SLC17A4, SLC1A3, SLC25A29, SLC26A2, SLC26A3, SLC28A1, SLC2A5, SLC30A10, SLC34A3, SLC35B1, SLC35G2, SLC38A5, SLC39A14, SLC43A2, SLC43A3, SLC4A4, SLC60A1, SLC6A14, SLC6A20, SLC6A4, SLC6A6, SLC6A7, SLC7A1, SLC7A5, SLC7A7, SLC8A3, SMAP2, SMIM14, SMIM22, SMOX, SMPD2, SNAI1, SNRPB2, SOAT2, SPARCL1, SPCS2, SPG21, SPG7, SPINK1, SPINK5, SPIRE2, SPPL2B, SPSB2, SSRP1, ST6GALNAC6, ST7, STAB1, STARD10, STC1, STC2, STEAP4, STK3, STT3A, SUCNR1, SUGP2, SULT1C3, SULT2B1, SURF4, TAGAP, TCN1, TDO2, TEKTIP1, TEPSIN, TEX11, TFAP2C, THBD, THBS2, TIMM8B, TIMP1, TINCR, TM4SF1, TM4SF4, TMC6, TMEM185B, TMEM237, TMEM54, TMEM89, TMOD1, TMPRSS15, TNC, TNFAIP6, TNFRSF10C, TNFRSF14, TNFRSF25, TNFSF13B, TNFSF15, TNFSF8, TNIP3, TP53I13, TRAPPC14, TREM1, TRIM31, TSC22D3, TSGA10, TTC13, TTC6, TTLL3, TTPA, UAP1L1, UBXN11, ULBP2, ULK3, UNC5D, UQCC6, VIM, VKORC1, VLDLR, VNN1, VPS37B, VSIG2, VWF, WBP1, WDR27, WDR72, WDR90, WDR97, XBP1, XIRP1, XRCC5, YARS1, YJEFN3, YJU2B, ZBED2, ZBTB48, ZFYVE27, ZNF169, ZNF443, ZNF488, ZNF513, ZNF692, ZNF774, ZNF789, ZNF804A, ZNF846, ZNF862

Column: Table_8.xls-UC_resp_after_vs_before-ensembl
Caption: that were upregulated by at least 1.5-fold were TNFSF9, IL-11, CXCL6, and IL-34 (Table **S8**)  UC Remitter Genes before and after VDZ  Click here for additional data file
Genes (446): ABCA13, ABCB1, ABCC5, ABCG1, ABCG2, ABTB2, ACAA2, ACE2, ACHE, ACKR3, ADAMDEC1, ADAMTS1, ADGRE3, ADGRF1, ADGRG7, ADM, ADORA2B, AFF2, AGPAT2, AGPAT4, AKAP7, AKR1B10, AKR1C2, AKR1C3, ALDOB, ANGPTL1, ANKRD40CL, ANPEP, APOBEC1, APOL1, APPL2, AQP1, AQP11, ARHGAP29, ARHGEF18, ART3, ASS1, ATG4A, ATOH8, ATOSB, ATP1B1, AXDND1, B4GALT1, BAIAP2L1, BARX2, BIRC3, BMP3, BNIP5, BTNL3, BTNL8, C11orf86, C1QTNF12, C1orf116, C2CD2L, C4BPA, C4BPB, C6orf132, C6orf141, C7, C8G, CA13, CA4, CAPN8, CARD10, CASP5, CATSPERB, CAV1, CAVIN2, CCDC102A, CCDC3, CCDC9B, CCNYL1, CD34, CD36, CD40LG, CDA, CDC42BPG, CDHR2, CDHR5, CDKN1A, CDKN2B, CEACAM1, CEACAM5, CEACAM6, CEACAM7, CEBPE, CENPS, CETN3, CGN, CHFR, CHL1, CIDEC, CLCA4, CLDN5, CLDN8, CLEC14A, CLEC3B, CLIC5, CLU, CNTN4, COL17A1, COX7A1, CP, CRB2, CREB3L3, CRYBG2, CUTA, CXCL12, CXCL6, CYP26B1, CYP2C18, CYP39A1, DEDD2, DEFA5, DEFA6, DEFB1, DEPP1, DET1, DGKA, DHRS9, DLL1, DMBT1, DSC2, DUOX2, DUSP6, EDNRB, EEIG1, EFEMP1, EFNA3, EGR3, EMP1, EPS8L1, ERLN, ESPN, ETV1, F2RL3, F8, FA2H, FABP1, FAM43A, FBLIM1, FHL2, FILIP1, FKBP5, FLT4, FLVCR2, FMOD, FOXA2, FSIP2, GABRE, GBP3, GCNT3, GDA, GDF15, GDPD2, GDPD3, GID4, GJA4, GJC1, GK, GLI3, GPAT3, GPR161, GPRASP3, GPRC5A, GPRIN3, GRHL3, GRIK3, GSDMB, GTPBP2, GUCA2B, HAS2, HAS3, HAVCR1, HBA2, HGD, HHLA2, HK2, HKDC1, HMCN2, HOXD10, HOXD11, HOXD13, HOXD9, HPGD, HUS1, IGF2, IGSF9, IL11, IL18, IL22RA1, IL32, IL34, INF2, INKA2, INPP1, ISG15, ISG20, ITLN1, ITLN2, ITPRID2, JAM2, JCHAIN, JDP2, JUN, KALRN, KCNK5, KCNMB4, KCTD12, KIF26A, KIFC2, KLF6, KLHL24, KLK15, KRT15, KRT19, KRT20, KSR2, LAMA3, LAMC3, LGALS12, LHX6, LIPH, LMO7, LMTK1, LRP8, LRRC1, LRRC56, LRRC66, LTF, LURAP1L, LYPD5, LYSMD2, LYVE1, MACIR, MADCAM1, MALL, MAP1B, MAP2K3, MAPK6, MAPRE3, MB, MDK, MEAK7, MEOX2, MESP1, MFSD2A, MGAM2, MICAL2, MIER3, MMRN1, MNMIP1, MROH6, MS4A2, MST1R, MUC1, MUC13, MUC3A, MUC5AC, MXD1, MXI1, MYEOV, MYO15B, MYO1E, MYOM3, MYPN, MYRFL, NEURL3, NHS, NMU, NOCT, NPR1, NPTX2, NQO1, NR1D1, NR1H4, NR1I2, NR4A1, NR4A2, NR4A3, NRN1, NRXN1, NT5C2, NTRK2, OAS1, OAS3, OASL, OAT, OLFML2A, OPN3, OSGIN1, P2RY2, P3H2, PALMD, PARD6B, PAX8, PCDH17, PDE10A, PDE4B, PDE9A, PDZRN3, PER3, PEX26, PFKP, PHLPP2, PLAAT2, PLAAT4, PLAC8, PLEC, PLEKHA7, PLEKHS1, PLIN3, PLOD2, PPP2CB, PPY, PREX2, PRODH, PRR15, PRR15L, PRSS12, PSMA1, PTGS2, PTN, PTPRH, PTPRR, RAB3C, RAB5IF, RAPH1, REG1A, REG1B, REG3A, RELL1, REP15, RETNLB, RFK, RGS1, RGS2, RHBDF1, RHOD, RHOF, RHPN2, RIOK3, RIPK3, RIPK4, RND3, RNF103, RPS29, RSAD2, S100A12, S100A7, S1PR2, SAA1, SAA2, SAMD9, SCNN1B, SCNN1G, SDCBP2, SECTM1, SELENOP, SEMA3F, SEMA4B, SERPINB8, SERPINI1, SGK1, SIK1, SIRT6, SLC15A1, SLC17A4, SLC20A2, SLC23A3, SLC25A25, SLC26A3, SLC28A2, SLC2A1, SLC2A10, SLC30A10, SLC3A1, SLC6A20, SLC6A8, SLC6A9, SLC9A3, SLCO2A1, SLCO4A1, SMAD3, SMIM5, SMPD1, SMPDL3A, SNAI1, SOWAHC, SP6, SPATS2L, SPNS2, SPTBN5, ST3GAL4, STMN2, STX3, TAX1BP3, TBC1D8, TCF7L2, TFAP2A, TFF1, TICAM1, TLL1, TM4SF1, TM4SF20, TM6SF2, TMBIM1, TMEM139, TMEM37, TMEM82, TMIGD1, TMPRSS2, TNFRSF10D, TNFSF9, TOR4A, TPSB2, TRAPPC6A, TRIM15, TRIM31, TRIM40, TRPV3, TSPAN1, TSPAN8, TTC22, TUBAL3, TUBB2A, UCHL1, UGT2B15, UPP1, URAD, URGCP, USP2, VANGL2, VDAC2, VILL, VIP, VSTM4, VWF, WASF3, WFDC2, XDH, ZFAND2A, ZFP36, ZNF217, ZNF331, ZNF362

Column: Table_8.xls-UC_resp_after_vs_before-hgnc_symbol
Caption: that were upregulated by at least 1.5-fold were TNFSF9, IL-11, CXCL6, and IL-34 (Table **S8**)  UC Remitter Genes before and after VDZ  Click here for additional data file
Genes (447): ABCA13, ABCB1, ABCC5, ABCG1, ABCG2, ABTB2, ACAA2, ACE2, ACHE, ACKR3, ADAMDEC1, ADAMTS1, ADGRE3, ADGRF1, ADGRG7, ADM, ADORA2B, AFF2, AGPAT2, AGPAT4, AKAP7, AKR1B10, AKR1C2, AKR1C3, ALDOB, ANGPTL1, ANKRD40CL, ANPEP, APOBEC1, APOL1, APPL2, AQP1, AQP11, ARHGAP29, ARHGEF18, ART3, ASS1, ATG4A, ATOH8, ATOSB, ATP1B1, AXDND1, B4GALT1, BAIAP2L1, BARX2, BIRC3, BMP3, BNIP5, BTNL3, BTNL8, C11orf86, C1QTNF12, C1orf116, C2CD2L, C4BPA, C4BPB, C6orf132, C6orf141, C7, C8G, CA13, CA4, CAPN8, CARD10, CASP5, CATSPERB, CAV1, CAVIN2, CCDC102A, CCDC3, CCDC9B, CCL15, CCNYL1, CD34, CD36, CD40LG, CDA, CDC42BPG, CDHR2, CDHR5, CDKN1A, CDKN2B, CEACAM1, CEACAM5, CEACAM6, CEACAM7, CEBPE, CETN3, CGN, CHFR, CHL1, CIDEC, CLCA4, CLDN5, CLDN8, CLEC14A, CLEC3B, CLIC5, CLU, CNTN4, COL17A1, COX7A1, CP, CRB2, CREB3L3, CRYBG2, CUTA, CXCL12, CXCL6, CYP26B1, CYP2C18, CYP39A1, DEDD2, DEFA5, DEFA6, DEFB1, DEPP1, DET1, DGKA, DHRS9, DLL1, DMBT1, DSC2, DUOX2, DUSP6, EDNRB, EEIG1, EFEMP1, EFNA3, EGR3, EMP1, EPS8L1, ERLN, ESPN, ETV1, F2RL3, F8, FA2H, FABP1, FAM43A, FBLIM1, FHL2, FILIP1, FKBP5, FLT4, FLVCR2, FMOD, FOXA2, FSIP2, GABRE, GBP3, GCNT3, GDA, GDF15, GDPD2, GDPD3, GID4, GJA4, GJC1, GK, GLI3, GPR161, GPRASP3, GPRC5A, GPRIN3, GRHL3, GRIK3, GSDMB, GTPBP2, GUCA2B, HAS2, HAS3, HAVCR1, HBA2, HGD, HHLA2, HK2, HKDC1, HMCN2, HOXD10, HOXD11, HOXD13, HOXD9, HPGD, HUS1, IGF2, IGSF9, IL11, IL18, IL22RA1, IL32, IL34, INF2, INKA2, INPP1, ISG15, ISG20, ITLN1, ITLN2, ITPRID2, JAM2, JCHAIN, JDP2, JUN, KALRN, KCNK5, KCNMB4, KCTD12, KIF26A, KIFC2, KLF6, KLHL24, KLK15, KRT15, KRT19, KRT20, KSR2, LAMA3, LAMC3, LGALS12, LHX6, LIPH, LMO7, LMTK1, LRP8, LRRC1, LRRC56, LRRC66, LTF, LURAP1L, LYPD5, LYPD8, LYSMD2, LYVE1, MACIR, MADCAM1, MALL, MAP1B, MAP2K3, MAPK6, MAPRE3, MB, MDK, MEAK7, MEOX2, MESP1, MFSD2A, MICAL2, MIER3, MMRN1, MNMIP1, MROH6, MS4A2, MST1R, MUC1, MUC13, MUC3A, MUC5AC, MXD1, MXI1, MYEOV, MYO15B, MYO1E, MYOM3, MYPN, MYRFL, NATD1, NEURL3, NHS, NMU, NOCT, NPR1, NPTX2, NQO1, NR1D1, NR1H4, NR1I2, NR4A1, NR4A2, NR4A3, NRN1, NRXN1, NT5C2, NTRK2, OAS1, OAS3, OASL, OAT, OLFML2A, OPN3, OSGIN1, P2RY2, P3H2, PALMD, PARD6B, PAX8, PCDH17, PDE10A, PDE4B, PDE9A, PDZRN3, PER3, PEX26, PFKP, PHLPP2, PLAAT2, PLAAT4, PLAC8, PLEC, PLEKHA7, PLEKHS1, PLIN3, PLOD2, PPP2CB, PPY, PREX2, PRODH, PRR15, PRR15L, PRSS12, PSMA1, PTGS2, PTN, PTPRH, PTPRR, RAB3C, RAB5IF, RAPH1, REG1A, REG1B, REG3A, RELL1, REP15, RETNLB, RFK, RGS1, RGS2, RHBDF1, RHOD, RHOF, RHPN2, RIOK3, RIPK3, RIPK4, RND3, RNF103, RPS29, RSAD2, S100A12, S100A7, S1PR2, SAA1, SAA2, SAMD9, SCNN1B, SCNN1G, SDCBP2, SECTM1, SELENOP, SEMA3F, SEMA4B, SERPINB8, SERPINI1, SGK1, SIK1, SIRT6, SLC15A1, SLC17A4, SLC20A2, SLC23A3, SLC25A25, SLC26A3, SLC28A2, SLC2A1, SLC2A10, SLC30A10, SLC3A1, SLC6A20, SLC6A8, SLC6A9, SLC9A3, SLCO2A1, SLCO4A1, SMAD3, SMIM5, SMPD1, SMPDL3A, SNAI1, SOWAHC, SP6, SPATS2L, SPNS2, SPON1, SPTBN5, ST3GAL4, STMN2, STX3, TAX1BP3, TBC1D8, TCF7L2, TFAP2A, TFF1, TICAM1, TLL1, TM4SF1, TM4SF20, TM6SF2, TMBIM1, TMEM139, TMEM37, TMEM82, TMIGD1, TMPRSS2, TNFRSF10D, TNFSF9, TOR4A, TPSB2, TRAPPC6A, TRIM15, TRIM31, TRIM40, TRPV3, TSPAN1, TSPAN8, TTC22, TUBAL3, TUBB2A, UCHL1, UGT2B15, UPP1, URAD, URGCP, USP2, VANGL2, VDAC2, VILL, VIP, VSTM4, VWF, WASF3, WFDC2, XDH, ZFAND2A, ZFP36, ZNF217, ZNF331, ZNF362
